Source: Rummagene, which extracts columns of genes from supplementary tables. Genes are given as human symbols even where the study used another organism, and not in the table's order.

Genes (9): POMC LDHA HK2 CPE PRCP PCSK1 PKM PDK1 PAM
Column: 41467_2024_54488_MOESM1_ESM.pdf-0-Gene_Primer

Genes (5): PRCP PCSK1 CPE POMC PAM
Column: 41467_2024_54488_MOESM4_ESM.xlsx-Fig_7D-Fig_7D

Paper: PMC11584794
